Paper: PMC8836044
Source: Rummagene, which extracts columns of genes from supplementary tables. Genes are given as human symbols even where the study used another organism, and not in the table's order.

Column: ijms-23-01281.nxml--Gene_ID
Caption: combination and p-value combination ranges of 5.5~10 zval and 0.0081~1.5 × 10−9 fdr_pval respectively (**Table 1**)  Meta-analysis profile of six myocardial infarction (MI) databasesfdr_pvalMAN2A2TNFRSF12ASPP1CSNK1DPLAURPFKFB3CXCL16
Genes (7): CSNK1D, CXCL16, MAN2A2, PFKFB3, PLAUR, SPP1, TNFRSF12A
